Paper: PMC11651657
Gene lists read by software from the paper's tables and supplementary files (Rummagene). Names were converted to human gene symbols, whatever the organism studied; row order is not kept.

Column: elife-99340.nxml-Appendix_1_table_1-Gene_Id
Genes (17): AKT1 CDC42BPA CDH1 ERBB2 ERBB3 FGFR2 FOXA1 GATA3 H3C2 KIF1B KRAS NUP93 PIK3CA PTEN RARS2 SF3B1 TP53

Column: elife-99340-supp1.xlsx-CDN_sites_with_i_20-gene_ID
Genes (13): AKT1 BRAF CTNNB1 EGFR ERBB2 FGFR2 FGFR3 IDH1 KRAS PIK3CA PPP2R1A PTEN TP53

Column: elife-99340-supp1.xlsx-CDN_sites_with_i_20-local_context
Genes (10): CAT CGA DOCK11 GCG GGCT GGT1 GUCY2C SFXN1 TBX1 UGT8

Column: elife-99340-supp1.xlsx-CDN_Missens_thres_3-gene
Genes (390): ABCB1 ABCC10 ABTB3 ACP3 ACSS3 ACTB ACVR1 ADAMTS12 ADAMTS16 ADCY2 ADCY8 ADGRA1 AGBL5 AGPAT4 AHR AKNAD1 AKT1 ALDH16A1 ANKRD30A ANKS1B ANO4 ARHGEF11 ARMH3 ASXL2 ATM ATP10A ATP10B ATP1A2 ATP8B2 B2M BAP1 BNC2 BRAF BRD2 BRINP3 BRPF1 C10orf120 C3orf70 C6 CACNG3 CAD CADPS CCDC169-SOHLH2 CCDC87 CCN1 CCND1 CD1E CD2BP2 CD55 CDC42BPA CDH1 CDH11 CDH12 CDH23 CDH8 CELSR3 CHD4 CHRM3 CIC CLASP2 CLPB CLSTN1 CNBD1 CNGA4 CNTN5 CNTNAP4 CNTNAP5 COL11A1 COL6A3 COPZ2 CPLANE1 CRB1 CRYGA CSMD3 CSPG5 CTCF CTNNA2 CTNNB1 CUL1 CYP7B1 DCAF4L2 DCDC1 DCLK2 DENND5A DEPDC7 DET1 DKK2 DLG2 DNAAF2 DNAH10 DNAH3 DNAH5 DOCK7 DPP8 DSEL DUSP14 EDIL3 EDNRB EEF1A1 EGFR EP300 EPB41L3 EPHA3 EPHB6 EPX ERBB2 ERBB3 ERBB4 ERCC2 ERICH6 EYA4 FAM135B FAM170A FASN FBXW7 FERD3L FGFR2 FGFR3 FLRT2 FMN2 FOLH1 FOXA1 FOXQ1 FURIN FZD7 GABRA6 GABRB2 GAR1 GATA3 GCN1 GMEB2 GNA13 GNAS GNG13 GPC5 GTF2IRD2 H2AC14 H2BC21 H2BC9 H3C2 H3C3 H3C4 HCN1 HMCN1 HMGCLL1 HOXD4 HRAS HS6ST3 HSPB8 IDH1 IDH2 IL18R1 IRGQ ITGA1 ITGB1 KAT6A KCNF1 KCNH1 KCNK13 KCNMB2 KCNT2 KEAP1 KIAA1755 KIF1B KIF26B KIF2B KIR3DL1 KLF5 KPNB1 KRAS KRTAP5-1 KRTAP6-3 LCE1A LCP1 LIN7A LMBRD1 LRRIQ3 LRRTM1 LSM14A MAGI2 MANEA MAP2 MAPK1 MARCHF1 MAX MB21D2 MECOM MED24 MEFV MET METAP1 METTL14 MFSD2A MKRN3 MROH2B MS4A6A MSX2 MTOR MTUS2 MYC MYCN MYCT1 MYH9 MYO10 MYO1F NAALADL1 NAV3 NDUFS1 NEB NEFM NFE2L2 NHSL3 NLRP3 NOTCH1 NOVA1 NPAP1 NPTX1 NRAS NTNG1 NUP93 NWD1 OGDHL ONECUT2 OR11H12 OR2L13 OR2M3 OR2M5 OR2T1 OR2T33 OR2T4 OR4C16 OR4C46 OR4K17 OR4M1 OR4N2 OR51A7 OR51Q1 OR5D13 OR5D16 OR5D18 PAX1 PAX3 PAXBP1 PBX2 PCBP1 PCCA PCDH7 PCDHGA1 PCDHGA5 PCDHGA6 PCF11 PHLDA3 PIK3CA PIK3R1 PIK3R2 PIWIL1 PLCG1 PNLIPRP3 POLE POTEG PPCS PPM1J PPP1R16B PPP2R1A PRAMEF20 PRDM9 PREX2 PRKCG PRPF8 PRSS35 PTEN PTPRC PTPRJ PXDNL RAC1 RAF1 RALGPS1 RARS2 RBM39 REG3A RERE RHOA RHOB RIMBP2 RIMS1 RIMS2 RIT1 RMC1 RP1 RRAS2 RTL10 RXFP3 RXRA RYR1 RYR2 RYR3 SACK1H SACS SAFB SAMD9L SCAF4 SCARF1 SCN11A SCN7A SDK1 SEMG1 SF1 SF3B1 SFRP4 SHANK1 SHPRH SLC24A2 SLC24A4 SLC44A5 SLC6A18 SLC7A5 SMAD2 SMAD4 SMARCA4 SNTG1 SOHLH2 SORCS3 SOS1 SOX17 SPOP SPTA1 SPTB STAG1 STPG1 SYNE1 SYT6 SYTL2 TBC1D22A TBX2 TBXT TCF7L2 TECTA TEKT3 TENT4A TFPI2 TGFBR2 THRA THYN1 TLR4 TMTC1 TNN TOP2A TOP2B TP53 TP53I13 TPO TPTE TPTE2 TRIM44 TRIM49 TRPS1 TSHZ2 TTI1 TTN TUSC3 UNC13C UNC13D UNC93B1 UPF2 VGF VHL VPS33A XIRP2 ZBTB21 ZBTB3 ZBTB7B ZC3H4 ZDHHC4 ZEB2 ZFAND2B ZFP36L2 ZFP42 ZHX3 ZNF133 ZNF236 ZNF257 ZNF33A ZNF492 ZNF597 ZNF678 ZNF804A ZNF804B ZNF98 ZP4 ZSCAN31

Column: elife-99340-supp1.xlsx-CDN_Missense_gnomad-Gene_refGene
Genes (389): ABCB1 ABCC10 ABTB3 ACP3 ACSS3 ACTB ACVR1 ADAMTS12 ADAMTS16 ADCY2 ADCY8 ADGRA1 AGBL5 AGPAT4 AHR AKNAD1 AKT1 ALDH16A1 ANKRD30A ANKS1B ANO4 ARHGEF11 ARMH3 ASXL2 ATM ATP10A ATP10B ATP1A2 ATP8B2 B2M BAP1 BNC2 BRAF BRD2 BRINP3 BRPF1 C10orf120 C3orf70 C6 CACNG3 CAD CADPS CCDC87 CCN1 CCND1 CD1E CD2BP2 CD55 CDC42BPA CDH1 CDH11 CDH12 CDH23 CDH8 CDKN2A CELSR3 CHD4 CHRM3 CIC CLASP2 CLPB CLSTN1 CNBD1 CNGA4 CNTN5 CNTNAP4 CNTNAP5 COL11A1 COL6A3 COPZ2 CPLANE1 CRB1 CRYGA CSMD3 CSPG5 CTCF CTNNA2 CTNNB1 CUL1 CYP7B1 DCAF4L2 DCDC1 DCLK2 DENND5A DEPDC7 DET1 DKK2 DLG2 DNAAF2 DNAH10 DNAH3 DNAH5 DOCK7 DPP8 DSEL DUSP14 EDIL3 EDNRB EEF1A1 EGFR EP300 EPB41L3 EPHA3 EPHB6 EPX ERBB2 ERBB3 ERBB4 ERCC2 ERICH6 EYA4 FAM135B FAM170A FASN FBXW7 FERD3L FGFR2 FGFR3 FLRT2 FMN2 FOLH1 FOXA1 FOXQ1 FURIN FZD7 GABRA6 GABRB2 GAR1 GATA3 GCN1 GMEB2 GNA13 GNAS GNG13 GPC5 GTF2IRD2 H2AC14 H2BC21 H2BC9 H3C2 H3C3 H3C4 HCN1 HMCN1 HMGCLL1 HOXD4 HRAS HS6ST3 HSPB8 IDH1 IDH2 IL18R1 IRGQ ITGA1 ITGB1 KAT6A KCNF1 KCNH1 KCNK13 KCNMB2 KCNT2 KEAP1 KIAA1755 KIF1B KIF26B KIF2B KIR3DL1 KLF5 KPNB1 KRAS KRTAP5-1 KRTAP6-3 LCE1A LCP1 LIN7A LMBRD1 LRRIQ3 LRRTM1 LSM14A MAGI2 MANEA MAP2 MAPK1 MARCHF1 MAX MB21D2 MECOM MED24 MEFV MET METAP1 METTL14 MFSD2A MKRN3 MROH2B MS4A6A MSX2 MTOR MTUS2 MYC MYCN MYCT1 MYH9 MYO10 MYO1F NAALADL1 NAV3 NDUFS1 NEB NEFM NFE2L2 NHSL3 NLRP3 NOTCH1 NOVA1 NPAP1 NPTX1 NRAS NTNG1 NUP93 NWD1 OGDHL ONECUT2 OR11H12 OR2L13 OR2M3 OR2M5 OR2T1 OR2T33 OR2T4 OR4C16 OR4C46 OR4K17 OR4M1 OR4N2 OR51A7 OR51Q1 OR5D13 OR5D16 OR5D18 PAX1 PAX3 PAXBP1 PBX2 PCBP1 PCCA PCDH7 PCDHGA1 PCDHGA5 PCDHGA6 PCF11 PHLDA3 PIK3CA PIK3R1 PIK3R2 PIWIL1 PLCG1 PNLIPRP3 POLE POTEG PPCS PPM1J PPP1R16B PPP2R1A PRAMEF20 PRDM9 PREX2 PRKCG PRPF8 PRSS35 PTEN PTPRC PTPRJ PXDNL RAC1 RAF1 RALGPS1 RARS2 RBM39 REG3A RERE RHOA RHOB RIMBP2 RIMS1 RIMS2 RIT1 RMC1 RP1 RRAS2 RTL10 RXFP3 RXRA RYR1 RYR2 RYR3 SACK1H SACS SAFB SAMD9L SCAF4 SCARF1 SCN11A SCN7A SDK1 SEMG1 SF1 SF3B1 SFRP4 SHANK1 SHPRH SLC24A2 SLC24A4 SLC44A5 SLC6A18 SLC7A5 SMAD2 SMAD4 SMARCA4 SNTG1 SORCS3 SOS1 SOX17 SPOP SPTA1 SPTB STAG1 STPG1 SYNE1 SYT6 SYTL2 TBC1D22A TBX2 TBXT TCF7L2 TECTA TEKT3 TENT4A TFPI2 TGFBR2 THRA THYN1 TLR4 TMTC1 TNN TOP2A TOP2B TP53 TP53I13 TPO TPTE TPTE2 TRIM44 TRIM49 TRPS1 TSHZ2 TTI1 TTN TUSC3 UNC13C UNC13D UNC93B1 UPF2 VGF VHL VPS33A XIRP2 ZBTB21 ZBTB3 ZBTB7B ZC3H4 ZDHHC4 ZEB2 ZFAND2B ZFP36L2 ZFP42 ZHX3 ZNF133 ZNF236 ZNF257 ZNF33A ZNF492 ZNF597 ZNF678 ZNF804A ZNF804B ZNF98 ZP4 ZSCAN31

Column: elife-99340-supp1.xlsx-synonymous_high_hits-gene
Genes (100): ACTC1 ADAMTS18 ADCY8 AGXT2 AHNAK AMIGO2 ASXL1 ATP10A BRIP1 BSCL2 CADM3 CAMK2G CCKBR CDH10 COL5A1 CUBN DCAF13 DCAF4L2 DRD5 DSC1 EHD4 ERICH6 FFAR2 FGGY FUS GALNT6 GIPR H1-2 HCN1 HSPB3 JAKMIP1 KCNJ4 KIF18A KRAS KRTAP13-3 KRTAP27-1 LHX1 LPAR6 LRRC66 MX1 MYL1 NEO1 NLRC4 NPFFR2 NWD1 OOEP OR11H12 OR1C1 OR2G3 OR2M5 OR2T2 OR2W3 OR4K2 OR5D18 OR5T2 OVCH1 PCDHA4 PCDHA6 PCDHB3 PCDHB8 PCDHGA1 PCDHGA10 PCLO PDE3A POM121L12 PSD4 PTPRT RAI1 RARG RBM24 RIMS2 RYR3 SAXO6 SLC18A3 SLC36A1 SLITRK3 SNTG2 SNX19 SPEM2 SPTA1 STOX2 TBX18 TGOLN2 THSD7B TMC2 TMEM106B TNR TOX4 TP53 TRIM42 TRPS1 TSHZ3 TTC23L UCKL1 ZFP64 ZFR2 ZNF229 ZNF263 ZNF317 ZNF34

Column: elife-99340-supp1.xlsx-Synonymous_high_hits_gnomad-Gene_refGene
Genes (100): ACTC1 ADAMTS18 ADCY8 AGXT2 AHNAK AMIGO2 ASXL1 ATP10A BRIP1 BSCL2 CADM3 CAMK2G CCKBR CDH10 CDKN2A COL5A1 CUBN DCAF4L2 DRD5 DSC1 EHD4 ERICH6 FFAR2 FGGY FUS GALNT6 GIPR H1-2 HCN1 HSPB3 JAKMIP1 KCNJ4 KIF18A KRAS KRTAP13-3 KRTAP27-1 LHX1 LPAR6 LRRC66 MX1 MYL1 NEO1 NLRC4 NPFFR2 NWD1 OOEP OR11H12 OR1C1 OR2G3 OR2M5 OR2T2 OR2W3 OR4K2 OR5D18 OR5T2 OVCH1 PCDHA4 PCDHA6 PCDHB3 PCDHB8 PCDHGA1 PCDHGA10 PCLO PDE3A POM121L12 PSD4 PTPRT RAI1 RARG RBM24 RIMS2 RYR3 SAXO6 SLC18A3 SLC36A1 SLITRK3 SNTG2 SNX19 SPEM2 SPTA1 STOX2 TBX18 TGOLN2 THSD7B TMC2 TMEM106B TNR TOX4 TP53 TRIM42 TRPS1 TSHZ3 TTC23L UCKL1 ZFP64 ZFR2 ZNF229 ZNF263 ZNF317 ZNF34
